Paper: PMC3447736
Gene lists read by software from the paper's tables and supplementary files (Rummagene). Names were converted to human gene symbols, whatever the organism studied; row order is not kept.

Column: 1471-2164-13-209-S11.xls-Table_S1-Unnamed_1
Caption: junctions of predicted transcripts whenever possible to ensure specificity for target mRNAs (Additional file **11**)  Additional file 11Table S6. Quantitative RT-PCR validation cycle numbers, read counts, and primer sequences  Click here for file
Genes (26): CDH23 CEBPB GRM1 SYT7 EGF FOS ATF4 ADGRL3 DNMBP GPR45 GPR63 TBX4 CASS4 VAMP4 ACTB CRY2 EGFR FOXL1 SIRT6 FZD5 SYT1 SNTG2 ETS2 TBX2 GATA1 MSI1
